Paper: PMC9020736
Gene lists read by software from the paper's tables and supplementary files (Rummagene). Names were converted to human gene symbols, whatever the organism studied; row order is not kept.

Column: ppat.1009990.s012.xlsx-Type_I_IFN-Type_I_interferon_response_in_the_lung_of_SARS2-CoV-2_infected_hamsters
Caption: S4A and S4B Fig and **S2 Table**  Expression of genes on day 4 following SARS-CoV-2 challenge in hamsters summarized in S4 Fig.(XLSX)  Click here for additional data file
Genes (19): OAS3 ADAR STAT1 SAMHD1 IFIT2 IRF9 IFIT3 IFI35 RSAD2 ISG20 IRF7 STAT2 MX2 PSMB8 IFNAR1 IRF8 OAS2 ISG15 BST2

Column: ppat.1009990.s012.xlsx-IFN-γ_response-Interferon_Gamma_response_in_the_lung_of_SARS-CoV-2_infected_hamsters
Caption: S4A and S4B Fig and **S2 Table**  Expression of genes on day 4 following SARS-CoV-2 challenge in hamsters summarized in S4 Fig.(XLSX)  Click here for additional data file
Genes (22): LGALS9 OAS2 ACOD1 OAS3 PML CCL3 ICAM1 IRF7 CIITA CD44 CCL5 STAT1 IRF8 PTAFR IFI30 VCAM1 TRIM68 B2M XCL1 IRF9 TRIM25 TRIM21

Column: ppat.1009990.s012.xlsx-Proteins_in_plasma_or_serum-Proteins_expressed_in_plasma_or_serum_of_SARS-CoV-2_infected_hamsters
Caption: S4A and S4B Fig and **S2 Table**  Expression of genes on day 4 following SARS-CoV-2 challenge in hamsters summarized in S4 Fig.(XLSX)  Click here for additional data file
Genes (29): SOD2 GPRC5A HP C6 CTSZ DUSP2 CLU LGALS3BP RPS19 LBP ACTG1 CETP VAT1 EIF6 DPYSL2 LAP3 PLTP B2M RBP4 PSME1 SERPING1 GSN ALDOB AGT HSPA5 HPX TPPP3 SAMHD1 APOA1

Column: ppat.1009990.s012.xlsx-Genes_in_endo_cells-Genes_expressed_in_endothelial_cells_of_SARS-CoV-2_infected_hamsters
Caption: S4A and S4B Fig and **S2 Table**  Expression of genes on day 4 following SARS-CoV-2 challenge in hamsters summarized in S4 Fig.(XLSX)  Click here for additional data file
Genes (67): DAZAP2 ISG15 LGALS9 NMI TUBB HSP90B1 EIF2AK2 RPL30 ADAR TPPP3 LGALS3BP SOCS1 FBLN5 SERPINE1 RPS11 LCN2 PSMB9 TAP2 IFI35 IRF9 MITD1 SERPINB1 LAP3 PFKFB3 HERC6 RRAS CALR BST2 PSME2 RNF114 SOD2 TIMP3 TIMP1 IL18BP CA4 VIM RPL23 PLA1A RNF19B PNPLA2 XDH CEBPD CXCL10 CMPK2 CCRL2 PSME1 STAT1 TSPAN7 IFIT2 DDX60 RIGI MX2 IDO1 MBNL2 PARP9 UBE2L6 SERPING1 OAS2 BSG IGFBP4 APOBEC1 IRF7 B2M VWF PPA1 TAPBP PSMB8

Column: ppat.1009990.s012.xlsx-Proteins_in_the_upper_airway-Proteins_expressed_in_the_upper_airway_of_COVID-19_infected_patients
Caption: S4A and S4B Fig and **S2 Table**  Expression of genes on day 4 following SARS-CoV-2 challenge in hamsters summarized in S4 Fig.(XLSX)  Click here for additional data file
Genes (14): TGFB3 KITLG TNFSF13B IL1RN CXCL16 CSF1 TNFSF14 CXCL11 CCL5 TNFSF10 CXXC1 TGFB2 CCL3 CXCL10

Column: ppat.1009990.s012.xlsx-abundant_in_x000a__viral_RNA_containi-Genes_strongly_more_abundant_in_viral_RNA_containing_cells_in_hamsters
Caption: S4A and S4B Fig and **S2 Table**  Expression of genes on day 4 following SARS-CoV-2 challenge in hamsters summarized in S4 Fig.(XLSX)  Click here for additional data file
Genes (22): CCL3 SPP1 TGM2 TST IL18BP CCL5 CD86 IL1RN CD274 MERTK ACOD1 SLAMF9 RALGDS IBSP CXCL10 CTSV SLAMF7 RENBP UPP1 RSAD2 B3GALNT1 ARG1
